Paper: PMC11376568
Gene lists read by software from the paper's tables and supplementary files (Rummagene). Names were converted to human gene symbols, whatever the organism studied; row order is not kept.

Column: ppat.1012498.s010.xlsx-KO_WT_Heatmap-Unnamed_0; ppat.1012498.s011.xlsx-KO_WT_Heatmap_6h-Unnamed_0
Genes (18): CCL27 CXCL5 IL2 CXCL16 CCL22 CALCA IL4 IL6 CCL2 CCL1 CXCL11 CX3CL1 CCL5 CXCL13 IL10 CCL17 CXCL10 CXCL12
